Paper: PMC11327102
Gene lists read by software from the paper's tables and supplementary files (Rummagene). Names were converted to human gene symbols, whatever the organism studied; row order is not kept.

Column: 41594_2024_1329_MOESM17_ESM.xlsx-Extended_2-Extended_Data_Fig_2b
Genes (20): GPX2, TXNRD3, TXNRD2, SELENOM, DIO1, SELENON, SEPHS2, SELENOI, SELENOK, MSRB1, TXNRD1, DIO2, DIO3, SELP, GPX1, SELENOO, GPX3, SELENOT, SELENOS, GPX4
